Paper: PMC10335657 (part 2 of 4)
Source: Rummagene, which extracts columns of genes from supplementary tables. Genes are given as human symbols even where the study used another organism, and not in the table's order.

Column: pbio.3002164.s017.xls-Sheet1-Symbol
Caption: 2 examples, of which 977 were up-regulated and 947 were down-regulated (Fig 2I and **S4 Table**)  Isoforms showing a significant differential transcript expression between wild-type and CPSF6 knockdown cells at 37°C.All 1,924 differentially expressed isoforms between wild-type and CPSF6-depleted cells at 37°C as detected by the nbinomTest function of DESeq are deposited in the table. Columns A-D depict the RefSeq IDs, gene symbols, as well as chromosome and strand information of the corresponding isoforms. Columns E-J contain DGE values as determined by ESAT for all 3 technical replicates of control (WT) and CPSF6 (KD)-depleted cells. Columns K and L depict the P values and Benjamini–Hochberg corrected P values as determined by DESeq for rejecting the null hypothesis that the mean DGE values in control and CPSF6-depleted cells are equal.(XLS)  Click here for additional data file
Genes (1767): AARD AASDHPPT ABCB9 ABHD2 ABL2 ABLIM1 ABRACL ACAA1 ACAP2 ACAT1 ACBD3 ACBD6 ACP1 ACP2 ACSL3 ACSL4 ACTG1 ACTR1A ACTR3 ACVR2B ADAM10 ADAM9 ADAMTS12 ADAMTS2 ADAMTS6 ADCY7 ADCY9 ADCYAP1R1 ADD2 ADGRG6 ADI1 ADIPOR1 ADIPOR2 ADRA1B AEBP1 AEBP2 AEN AFAP1 AFF3 AFG3L2 AGAP1 AGBL5 AGGF1 AGL AGO2 AGO3 AGO4 AGPAT2 AGPAT5 AGRN AGTPBP1 AHNAK AJUBA AK2 AKIRIN1 AKIRIN2 AKR1A1 AKR7A2 AKT3 ALCAM ALDH16A1 ALDH18A1 ALDH1L1 ALDH3B1 ALDOC ALG9 ALPK2 AMFR AMOT AMOTL1 ANAPC11 ANAPC13 ANKH ANKHD1 ANKIB1 ANKRD1 ANKRD46 ANKRD52 ANO2 ANOS1 ANP32A ANP32E ANXA2 ANXA5 AP1AR AP1G1 AP2B1 AP2M1 AP2S1 APBB2 APH1B API5 APPL1 AQP1 ARF3 ARF4 ARFGAP2 ARFGEF2 ARFGEF3 ARFIP1 ARG2 ARHGAP11A ARHGAP23 ARHGAP28 ARHGDIA ARHGDIB ARHGEF12 ARL1 ARL15 ARL6IP1 ARL6IP6 ARL8B ARMCX5-GPRASP2 ARNT ARPC1B ARPC4 ARRDC4 ARSJ ASB1 ASNS ASPNAT ATAD1 ATF3 ATF6 ATG13 ATL3 ATP11B ATP13A3 ATP1B1 ATP2B1 ATP2C1 ATP5F1E ATP5IF1 ATP6AP1 ATP6V0C ATP6V0E1 ATP6V1C1 ATP8B2 ATP9A ATRX ATXN7 AVL9 AXL AZIN1 B3GALNT1 B4GALT1 B4GALT2 B4GALT5 BAG1 BAG3 BAZ2A BCCIP BCL11A BCL2L1 BCL2L11 BCLAF1 BEX3 BEX5 BHLHE40 BHLHE41 BKGD BLTP2 BLTP3A BMAL1 BMAL2 BMP2 BMP4 BMPR1B BNIP3 BPNT2 BRAP BRI3 BRI3BP BRMS1 BRPF3 BRWD3 BST2 BTBD1 BTBD19 BTBD2 BTBD3 BTF3L4 BUB3 C11orf24 C11orf71 C19orf33 C1QTNF2 C1S C1orf122 C1orf198 C21orf91 C5orf15 C5orf24 C6orf120 C6orf89 C8orf58 C8orf88 C9orf72 CA2 CAD CALB2 CALD1 CALM1 CALM2 CALR CALU CALY CAMK1D CAMK2D CAMK2N1 CAMSAP1 CANX CAPRIN1 CAPZA1 CARD10 CAV1 CAVIN1 CAVIN2 CBL CBX1 CBX6 CCBE1 CCDC134 CCDC25 CCDC47 CCDC80 CCDC86 CCDC93 CCM2 CCND2 CCNG1 CCNI CCNY CCSER2 CD164 CD44 CD46 CD47 CD63 CDA CDC16 CDC25A CDC25B CDC42 CDC42BPB CDC42EP3 CDC42SE1 CDC50A CDCA7L CDK1 CDK2AP1 CDV3 CDYL CEBPB CELF1 CENPI CENPM CEP68 CEP70 CERK CFDP1 CHD3 CHD4 CHMP2B CHMP4B CHRAC1 CHST6 CHUK CHURC1 CISD1 CISD2 CLCN3 CLDND1 CLEC2L CLINT1 CLIP1 CLIP4 CLOCK CLPB CLSTN1 CLTB CLTC CMTM3 CMTM4 CMTM8 CNDP2 CNEP1R1 CNN2 CNNM2 CNOT6 CNOT7 CNOT8 CNOT9 CNP CNPY2 COA1 COG3 COG5 COG6 COL12A1 COL1A1 COL6A2 COMMD4 COMT COMTD1 COPB1 COPB2 COPRS COPS2 CORO1B COX15 COX20 COX6A1 COX7A2L CPA4 CPD CPEB2 CPEB4 CPNE3 CPOX CPS1 CPSF6 CPT2 CPTP CRABP2 CRACD CREB3 CRYAB CRYBG3 CSGALNACT2 CSK CSNK1A1 CSNK1G1 CSNK2A1 CSRP1 CSTPP1 CTAG2 CTBS CTC1 CTDSP2 CTDSPL CTNNA1 CTNNB1 CTNS CTSA CTSD CTTN CUEDC1 CUL4A CUL4B CUX1 CXADR CXCL14 CXCL8 CYB561A3 CYB561D1 CYB5R4 CYBRD1 CYFIP2 CYLD CYTH1 CYTL1 DAAM2 DAB2IP DAP DAP3 DARS1 DAZAP1 DCAF16 DCAF7 DCK DCP2 DCTD DCUN1D1 DDHD2 DDT DDX17 DDX18 DDX49 DDX6 DENND11 DENR DEPP1 DERL1 DGCR6L DGKE DHCR7 DHRS3 DHX40 DHX8 DIP2B DKK3 DLG5 DLGAP4 DMAC2L DMKN DNAJA2 DNAJA3 DNAJB11 DNAJC16 DNAJC25 DNAJC25-GNG10 DNAJC3 DNAJC6 DNAJC9 DNPH1 DOCK9 DOK6 DPY19L1 DPY19L4 DPY30 DROSHA DSC2 DSTN DTD2 DTX3L DTYMK DUSP22 DYNC1LI1 DYNC2I2 DYNLT3 DYSF E2F2 E2F7 EARS2 ECD ECHDC1 ECHS1 ECT2 EDEM1 EDIL3 EEF1A2 EEIG2 EFEMP1 EFEMP2 EFR3A EGLN2 EHBP1L1 EHD1 EHD2 EIF2A EIF2S2 EIF2S3 EIF3A EIF3B EIF3M EIF4A2 EIF4B EIF4E EIF4E2 EIF4EBP2 EIF4G1 EIF4G2 EIF5B EIF6 ELFN1 ELFN2 ELK4 ELMOD1 ELOF1 ELOVL1 ELOVL5 EMC6 EML1 EMP3 EMX2 ENO2 ENPP4 ENSA ENTPD6 EOGT EPAS1 EPB41L3 EPB41L4B EPHA2 EPM2AIP1 ERBB2 ERCC1 ERGIC1 ERGIC3 ERLEC1 ERO1A ERP29 ERRFI1 ESF1 ETF1 ETFA ETS2 ETV4 ETV5 ETV6 EXOC5 EXOC7 EZR F2R F2RL2 FAH FAM107B FAM114A1 FAM169A FAM20B FAM219A FAM234A FAM241A FAM3C FAM43A FAM76B FAM81A FAM89B FAM91A1 FANCA FAR1 FARP1 FARSB FAT1 FBXL7 FBXO22 FBXO25 FBXO3 FBXO32 FBXO9 FBXW11 FBXW5 FDFT1 FERMT2 FGD4 FGF2 FGFR1OP2 FHIP2A FIBCD1 FIBP FIS1 FKBP10 FKBP3 FKBP7 FLAD1 FLCN FLII FLNA FLOT2 FLRT2 FMR1 FNBP1L FNDC3A FNDC3B FNIP2 FOSL1 FOSL2 FOXC1 FOXK1 FOXO6 FOXP1 FOXRED2 FRAS1 FRMD8 FSCN1 FST FSTL1 FTH1 FUBP1 FUCA2 FXR1 FXYD6 FZD1 FZD3 G3BP1 G6PD GABRG2 GALNT14 GAMT GAN GANAB GART GAS6 GBA1 GBP2 GCOM1 GDF15 GET1 GET4 GHITM GINM1 GLIS2 GLO1 GLS GLT8D2 GLUD1 GMFB GNA12 GNAI2 GNB1 GNG10 GNPNAT1 GOLGA2 GOLGA3 GOLIM4 GOLT1B GOSR2 GPAA1 GPAT3 GPBP1L1 GPC1 GPC6 GPNMB GPR180 GPR39 GPRASP2 GPRC5A GPS2 GPT2 GRAMD2B GRB2 GREB1 GRK3 GRPEL1 GSK3B GSTP1 GTF2H5 GTF3C3 GTF3C4 GTPBP1 GTPBP8 H2AJ H2AZ2 H2BC21 H3-3B HADH HADHB HAGH HAPLN1 HAPLN2 HAS2 HBE1 HDAC9 HDGF HDLBP HECA HEXA HGS HIPK1 HIPK3 HK2 HM13 HMBOX1 HMGB1 HMGB3 HMGCR HMGCS1 HMGN1 HMGN3 HNRNPA1 HNRNPA3 HNRNPDL HNRNPH1 HNRNPK HNRNPM HNRNPR HNRNPU HOXB7 HP1BP3 HPCAL4 HSBP1 HSCB HSDL1 HSP90AA1 HSPA13 HSPA14 HSPB1 HSPH1 HTATIP2 HTR2A HUS1 IARS1 ICE2 ID1 ID3 IDH2 IDS IER3IP1 IFI30 IFIT3 IFITM2 IFT46 IFT74 IGF1R IGFL3 IGFLR1 IL10RB IL32 IL6ST ILF3 IMPDH1 INHBA INHBE INIP INO80B INPP5A INPP5J INSIG1 IP6K2 IPMK IPO5 IQGAP3 IRAK1 IRF2BP2 IRF8 ISCU ISY1-RAB43 ITCH ITGA3 ITGAV ITGB3 ITSN1 JAG2 JCAD JKAMP JPH3 JPT1 JRK JUNB KANK2 KATNAL1 KCNIP3 KCNQ3 KCTD12 KCTD2 KCTD20 KCTD7 KDELR3 KDM5A KDM7A KHDRBS1 KHDRBS3 KIAA0513 KIAA1217 KIF1B KIF21A KIF21B KIF2A KIF2C KIF5C KLC1 KLF3 KLF9 KLHDC8B KLHL12 KLHL36 KLHL4 KLHL42 KLHL5 KLHL7 KLHL9 KMT5B KPNA1 KPNA2 KPNA3 KPNA4 KRT10 KRT17 KRT80 KRT81 KSR1 KTN1 L1CAM LAMA4 LAMB2 LAMP1 LAMP2 LAMTOR1 LAMTOR4 LANCL2 LARP1B LARP6 LASP1 LAT2 LBH LCORL LCTL LDB1 LDLR LEPROT LEPROTL1 LFNG LGALSL LIF LIMK1 LIMK2 LIMS1 LIN52 LIX1L LMAN1 LMAN2 LMNA LMTK2 LNPEP LNPK LONRF1 LOXL1 LOXL4 LPCAT1 LPGAT1 LPP LRRC1 LRRC20 LRRC49 LRRC59 LRRFIP1 LRRN1 LSM7 LTAP1 LUC7L LUM LUZP1 LYSMD3 LZTFL1 M6PR MACROH2A1 MAD2L2 MAF MAF1 MAGEA10 MAGED1 MAGOH MAGT1 MAN1A1 MAP2K1 MAP3K20 MAPK1 MAPK11 MARCHF5 MARCHF7 MARCHF9 MARCKSL1 MARVELD1 MATR3 MBNL2 MCL1 MDK ME1 ME2 MEA1 MEAF6 MED10 MED13L MEF2D MEPCE MET METRN MEX3D MFSD1 MGAT2 MGAT3 MGAT4A MGAT5 MGP MIA3 MICAL2 MIDN MINDY2 MISP MISP3 MLF1 MLLT10 MLLT6 MMD MMGT1 MMP14 MMP16 MMP2 MMP24 MOB1B MOB3B MORN4 MOSPD2 MPC1 MPDU1 MPHOSPH6 MPST MPV17 MRC2 MRGBP MROH1 MRPL3 MRPL33 MRPL37 MRPL40 MRPL44 MRPL48 MRPL51 MRPL52 MRPS24 MS4A15 MT2A MTA3 MTMR12 MTURN MUC3A MXD4 MXRA7 MYBL2 MYC MYEF2 MYEOV MYH9 MYL6 MYLK MYO19 MYO1C MYO5A MYO6 N4BP3 NAA25 NACC2 NADSYN1 NAP1L1 NAPG NAV3 NAXE NBN NBR1 NCAPH2 NCBP2 NCEH1 NCKAP1 NCOA2 NCOA3 NDC1 NDFIP2 NDRG4 NDUFA5 NDUFB7 NDUFB8 NECTIN2 NEDD4 NEDD8 NEK2 NEK7 NEO1 NETO1 NF1 NF2 NFIB NHLRC3 NIBAN2 NIN NIPA1 NIPSNAP3A NISCH NMD3 NME3 NMT2 NOCT NPC2 NPM1 NQO1 NR1D1 NR1H2 NSD2 NSF NT5C NT5C2 NT5DC2 NTAQ1 NTM NUAK1 NUCKS1 NUCLEOLIN NUDT21 NUMA1 NUP153 NUP58 NUP98 NUS1 ODAPH ODC1 ODF2 OGA OGFRL1 OGT OIP5 OLFML3 OLIG2 OS9 OSBPL2 OSBPL3 OSBPL9 OSGIN2 OSMR OSR2 OTUD1 OTUD4 OTUD6B OXCT1 P4HA1 P4HA2 PACSIN2 PAEP PAFAH1B1 PAFAH1B2 PAICS PAIP2 PALLD PALM PALM2AKAP2 PANK3 PAPOLA PAPPA PAPSS2 PARK7 PARPBP PBX1 PCBP2 PCBP4 PCCB PCGF2 PCGF5 PCLO PCMT1 PCNP PCNX1 PCP4 PDCD2 PDCD6 PDE5A PDGFC PDGFRA PDLIM1 PDLIM5 PDLIM7 PDP1 PDPK1 PDXDC1 PDZD8 PEA15 PEBP1 PELO PERP PEX13 PEX19 PEX39 PFN1 PFN2 PGF PGK1 PGLS PHC2 PHF6 PHF7 PHKA1 PHLDA1 PHLDA3 PHLDB1 PHTF2 PI3 PIANP PIAS2 PID1 PIGM PIGS PIGT PIGY PIK3IP1 PIK3R3 PIKFYVE PIM1 PIP4K2A PITPNM1 PKD1L2 PKHD1 PKIB PKIG PKP2 PKP4 PLAT PLAU PLCB3 PLCD3 PLD1 PLEC PLEKHA1 PLEKHB1 PLEKHB2 PLEKHJ1 PLEKHO2 PMAIP1 PML PNMA1 PNPO PODXL POFUT1 POFUT4 POLR2G POLR2L POLR2M PON2 POP5 PPA1 PPCS PPFIA1 PPFIBP1 PPIC PPM1K PPP1CA PPP1CB PPP1CC PPP1R14B PPP1R15B PPP1R8 PPP1R9B PPP2R2C PPP3CA PPP3CB PPP6C PPP6R3 PPT1 PRDM2 PRDX1 PRDX2 PRDX3 PRELID1 PRELID3B PRICKLE1 PRKAA1 PRKAA2 PRKAB2 PRKACA PRKACB PRKCI PRKD3 PRMT6 PRP4K PRPF18 PRPF31 PRRC1 PRRC2B PRTG PSAP PSD3 PSMC4 PSMC6 PSMD11 PSMF1 PTBP1 PTBP3 PTCH1 PTDSS1 PTEN PTF1A PTGFRN PTK2 PTP4A3 PTPN1 PTPN11 PTPN14 PTPN9 PTPRG PTPRJ PTPRM PTPRR PTPRS PTPRU PUM1 PURB PXDN PXMP2 PXN QPRT QSOX2 QTMAN RAB10 RAB11A RAB11B RAB14 RAB1B RAB27A RAB2A RAB34 RAB43 RAB4A RAB6A RABAC1 RABEP1 RABL6 RAC1 RAC2 RAD21 RAI14 RALA RALBP1 RALY RANBP2 RAP1B RAP1GAP2 RAP2A RAP2B RARG RASA2 RASGEF1A RASL10B RASSF4 RASSF5 RB1CC1 RBBP4 RBFOX2 RBL2 RBM10 RBM12 RBM14-RBM4 RBM15B RBM18 RBM24 RBM4 RBM5 RBMS2 RBMS3 RBMX RBP1 RC3H1 RCAN1 RDX RECQL REEP3 REPS2 RFC3 RFK RFLNB RFX2 RFX3 RFX5 RFX7 RGMB RHBDD2 RHOBTB3 RICTOR RILPL2 RIMKLA RIMS4 RIN2 RIPK2 RIT1 RLF RMDN1 RMND5A RND3 RNF114 RNF138 RNF141 RNF145 RNF187 RNF19A RNF20 RNF213 RNF216 RNF38 RNF43 RNF44 RNFT2 RNMT ROBO1 ROGDI ROR1 RORA RPE RPL13A RPL14 RPL15 RPL34 RPL7L1 RPP30 RPRD1A RPRD1B RPS19BP1 RPS29 RPS3 RPS6KA4 RPS6KB1 RPS6KB2 RRAD RRAS2 RRM2B RRP36 RSU1 RTF2 RTKN RTN4R RTN4RL2 RXRA RYBP S100A16 S100A2 S100A6 SAC3D1 SACM1L SAMD11 SAMD4A SAMD8 SAT1 SATB1 SBNO1 SBNO2 SCAF8 SCARA3 SCARB1 SCARF2 SCD SCFD2 SCOC SCRN2 SDC1 SDK2 SEC13 SEC14L1 SEC22B SEC23A SEC24A SECISBP2 SECISBP2L SEL1L SELENOM SELENOW SEMA3E SEMA7A SENP6 SENP8 SEPSECS SERINC1 SERINC5 SERP1 SERPINA3 SERPINB8 SERPINH1 SERTAD2 SET SETD7 SF1 SFMBT1 SFT2D1 SFXN1 SGK1 SGPL1 SGSM3 SGTA SH2D5 SH3BGRL3 SH3BP5 SH3D19 SH3GLB2 SHANK3 SHC2 SHISA2 SHISA5 SIGMAR1 SIKE1 SIN3A SIPA1 SIRT5 SIRT7 SKIL SKP1 SLC11A2 SLC12A7 SLC12A9 SLC1A4 SLC1A5 SLC20A1 SLC25A10 SLC25A13 SLC25A16 SLC25A26 SLC25A40 SLC27A1 SLC27A5 SLC2A4RG SLC30A5 SLC35A3 SLC35A4 SLC35B2 SLC35D1 SLC35E1 SLC35F2 SLC35H1 SLC38A10 SLC38A12 SLC38A2 SLC38A7 SLC39A1 SLC39A10 SLC39A6 SLC41A3 SLC44A1 SLC44A2 SLC52A2 SLC5A6 SLC71A1 SLC71A2 SLC75A1 SLC7A1 SLCO4A1 SLF2 SLITRK4 SLK SMAD3 SMAD5 SMCHD1 SMCO4 SMG7 SMIM14 SMIM29 SMNDC1 SMOC1 SMPD1 SMURF1 SNAI2 SNRNP25 SNRPD1 SNX13 SNX16 SNX4 SNX8 SNX9 SOCS5 SOD2 SORT1 SOX12 SOX4 SPATA20 SPCS2 SPCS3 SPDL1 SPECC1 SPIN4 SPIRE1 SPNS1 SPPL2A SPTBN1 SRD5A3 SRF SRI SRP54 SRP9 SRPK2 SRSF2 SRSF6 SRSF8 SSC4D SSH1 SSPN SSR4 SSU72 SSX2IP STAC STAM2 STARD10 STARD3NL STARD4 STAT1 STAT3 STIMATE STK24 STK4 STMN1 STOM STPG1 STRA6 STRN STT3B STX2 STX7 STXBP5 STYXL1 SUB1 SUCO SUDS3 SUPT4H1 SUSD1 SYDE1 SYNGR1 SYNPO SYPL1 SYT12 SYTL2 TACC2 TAF11 TAF1B TAF1D TAF3 TAF9 TAGLN TANC2 TARS1 TAX1BP1 TAX1BP3 TBC1D1 TBC1D14 TBC1D15 TBC1D16 TBC1D20 TBC1D23 TBC1D25 TBC1D31 TBC1D8B TBC1D9B TBCEL TBL2 TCF4 TCF7L2 TCFL5 TCN2 TCP11L1 TDRKH TEAD2 TENT4A TENT4B TFDP1 TFPI TGFA TGFB1 TGFB2 TGFBI TGFBR1 TGM2 TGOLN2 THAP10 THAP12 THOC5 TIA1 TIAM1 TICAM2 TIFA TIGD2 TIMM17A TIMM8B TJP1 TK1 TLCD1 TLCD4 TLCD5 TLE5 TM2D1 TM2D3 TM4SF19 TM7SF3 TM9SF2 TM9SF4 TMA7 TMBIM6 TMCC1 TMED2 TMED4 TMED7-TICAM2 TMED8 TMEM106C TMEM120B TMEM123 TMEM127 TMEM128 TMEM141 TMEM161A TMEM167A TMEM167B TMEM222 TMEM250 TMEM256 TMEM33 TMEM38A TMEM45A TMEM50B TMEM63A TMEM65 TMEM8B TMEM9B TMF1 TMSB10 TMSB4X TMTC1 TNFRSF10B TNFRSF12A TNFRSF9 TNIK TNNC1 TNNT1 TNRC18 TNRC6B TOLLIP TOMM20 TOMM22 TOMM34 TOPBP1 TOR1AIP2 TP53 TP53I3 TP53INP1 TPGS2 TPM1 TPM2 TPP1 TPST2 TRA2B TRABD TRAF4 TRAF7 TRAM1 TRAPPC11 TRAPPC3 TRERF1 TRIAP1 TRIB1 TRIM28 TRIM37 TRIM44 TRIM5 TRIM8 TRIO TRIOBP TRIP6 TRMT112 TRMT5 TSEN15 TSPAN17 TSPAN3 TSPAN33 TSPAN4 TSPAN5 TSPO TSPYL1 TSPYL4 TTC39A TTYH1 TTYH3 TUBA1A TUBA1B TUBA1C TUBB3 TUBGCP3 TXLNA TXNDC9 TXNRD1 TXNRD2 TYMS TYW3 UACA UBALD2 UBE2D2 UBE2D3 UBE2E3 UBE2H UBE2J1 UBE2K UBE2L3 UBE2W UBE3C UBL7 UBLCP1 UBR1 UBXN2A UBXN2B UBXN6 UBXN7 UEVLD UFC1 UFL1 UGP2 UPP1 UQCC1 UQCRC2 URGCP-MRPS24 URM1 UROS USB1 USO1 USP10 USP15 USP32 USP36 USP4 USP46 USP53 USP6NL USP7 UVSSA VAMP1 VAPB VAT1 VCL VCP VCX3B VEGFB VEZF1 VGF VGLL3 VIM VKORC1L1 VMP1 VOPP1 VPS13C VPS25 VPS51 VSTM4 VTA1 WAPL WASF3 WASL WBP11 WBP1L WBP2 WDR6 WDR83OS WEE1 WFS1 WIPF2 WLS WNT5B WRN WTAP WTIP WWC2 WWTR1 XPNPEP3 YBX3 YIF1A YIPF2 YIPF5 YIPF6 YME1L1 YWHAB YWHAE YWHAG YWHAH YWHAQ YWHAZ ZBED3 ZBTB44 ZC4H2 ZCRB1 ZDHHC12 ZDHHC2 ZDHHC20 ZDHHC21 ZER1 ZFAND1 ZFAND3 ZFAND5 ZFP36L2 ZFTRAF1 ZHX1 ZHX1-C8orf76 ZMAT3 ZMPSTE24 ZNF185 ZNF23 ZNF24 ZNF268 ZNF281 ZNF3 ZNF451 ZNF462 ZNF503 ZNF532 ZNF581 ZNF592 ZNF664 ZNF703 ZNRF2 ZRANB2 ZXDA ZXDB ZYX

Column: pbio.3002164.s018.xls-Sheet1-Symbol
Caption: PRIDE partner repository (http://www.ebi.ac.uk/pride/archive/) with the dataset identifier PXD029343, respectively, and is contained in S3–**S5**  Proteins showing a significantly altered abundance in wild-type and CPSF6 knockdown cells at 37°C.Information about all 1,683 peptides showing a significantly different abundance after CPSF6 knockdown at 37°C is deposited in the table. Column A depicts the corresponding gene symbol. Columns B-I contain the LFQ intensities for all 4 technical replicates of control (WT) and CPSF6 (KD)-depleted cells. Column J depicts the binary logarithms of the fold changes between control and CPSF6-depleted cells. Columns K and L contain the P values as well as Benjamini–Hochberg corrected P values of the binary comparison (t test) of LFQ intensities (i.e., peptide abundances) between control and CPSF6 knockdown cells, respectively.(XLS)  Click here for additional data file
Genes (1623): AACS AAGAB AAMDC AARS1 AARS2 AASDHPPT AASS AATF ABCB1 ABCD3 ABCE1 ABCF1 ABCF3 ABLIM1 ACACA ACAD10 ACADM ACADSB ACADVL ACAP2 ACAT1 ACAT2 ACBD3 ACO2 ACOT13 ACOX1 ACP1 ACSF2 ACSL1 ACSL4 ACTG1 ACTN4 ACTR2 ACTR3 ACYP1 ADA ADAM10 ADAM17 ADD1 ADD3 ADPGK ADPRS ADSL ADSS2 AFG3L2 AGA AGFG1 AGL AGO2 AGPS AGRN AHCY AHNAK AHNAK2 AHSA1 AIDA AIFM2 AIP AK3 AK4 AKAP12 AKR1A1 AKR1B1 ALCAM ALDH18A1 ALDH1B1 ALDH1L2 ALDH2 ALDH4A1 ALDH5A1 ALDH7A1 ALDOA ALDOC ALG9 AMIGO2 AMPD2 ANAPC7 ANKFY1 ANKS1A ANP32E ANXA11 ANXA2 ANXA3 ANXA5 ANXA6 ANXA7 AP2A1 APEH API5 APMAP APOOL ARAP1 ARCN1 ARF4 ARFGAP2 ARFGEF2 ARFGEF3 ARG2 ARHGAP1 ARHGAP28 ARHGAP29 ARHGEF1 ARHGEF10 ARHGEF2 ARHGEF40 ARL1 ARL8B ARPC1A ARPC1B ARPC2 ASAH1 ASCC2 ASL ASNS ASPH ASS1 ATAD1 ATG7 ATIC ATL2 ATL3 ATM ATOX1 ATP1A1 ATP1B1 ATP2B1 ATP5F1A ATP5ME ATP5MG ATP6V0D1 ATP6V1B2 ATXN10 ATXN2 AVL9 AXL B3GAT3 B4GALT1 B4GALT5 BAG3 BAIAP2 BAIAP2L1 BAX BAZ1B BCAM BCAP29 BCAS2 BCAT1 BCAT2 BCL2L1 BCL2L13 BID BIRC6 BKGD BLMH BLTP3A BLVRB BMS1 BOP1 BPNT1 BPNT2 BRAT1 BRD4 BROX BSG BST2 BTAF1 BTF3L4 BUB3 BZW1 C17orf75 C9orf78 CA2 CAD CADM1 CALB2 CALD1 CAMK2D CAMK2G CAND1 CANT1 CAP1 CAPN1 CAPN2 CAPRIN1 CARS1 CASP6 CAT CAV1 CAVIN1 CBFB CBS CBX3 CCAR2 CCDC134 CCDC47 CCDC50 CCDC6 CCDC88A CCNB1 CCT3 CCT5 CCT7 CD109 CD151 CD44 CD63 CD9 CDC27 CDC40 CDC42 CDC50A CDC73 CDK6 CEBPZ CELF1 CEMIP2 CEP41 CEP43 CFDP1 CFL2 CGGBP1 CGREF1 CHAC2 CHCHD3 CHCHD4 CHCHD6 CHD4 CHMP1A CHMP2B CHP1 CHRAC1 CIAPIN1 CLASP2 CLCC1 CLEC11A CLIC4 CLINT1 CLIP1 CLPB CLTB CLU CLUH CMTR1 CNDP2 CNN1 CNN2 CNN3 CNP CNPY3 CNPY4 COA1 COG2 COG6 COG7 COL4A2 COLGALT1 COMMD2 COMMD3-BMI1 COPA COPB1 COPB2 COPE COPG1 COPS2 COPS4 COPZ1 COQ8B CORO1B CORO1C COTL1 COX15 COX7A2L COXFA4 CPA4 CPD CPNE2 CPSF6 CPT2 CRIP2 CRKL CRMP1 CRNKL1 CRYBB1 CRYL1 CRYZ CRYZL1 CSDE1 CSE1L CSNK1G1 CSNK2A2 CSPG4 CSRP1 CSTA CSTF3 CTBP1 CTH CTNNA1 CTNNA2 CTNNB1 CTNNBL1 CTSA CTSC CTSD CTSZ CTTN CTTNBP2NL CUL1 CUL3 CUL4B CUL5 CUL7 CWC15 CWC27 CWF19L1 CXADR CYB5A CYB5R1 CYB5R3 CYBC1 CYCS CYFIP1 CYFIP2 CZIB DARS1 DBN1 DBT DCAF1 DCAF13 DCPH1 DCUN1D5 DDAH1 DDAH2 DDB1 DDB2 DDOST DDX1 DDX10 DDX17 DDX18 DDX39A DDX46 DDX5 DDX51 DDX54 DDX55 DDX6 DECR1 DEK DERA DERL1 DFFA DHCR7 DHFR DHPS DHRS2 DHRS7 DHX15 DHX30 DHX36 DHX40 DHX57 DHX9 DIAPH2 DIP2B DIS3 DLAT DLD DLG1 DNAJA1 DNAJB1 DNAJB11 DNAJB2 DNAJB4 DNAJC1 DNAJC11 DNAJC13 DNAJC2 DNAJC3 DNAJC7 DNAJC9 DNM1L DNMT1 DOCK1 DPF2 DPH5 DPM1 DPP3 DPY19L1 DPY30 DPYSL2 DPYSL3 DPYSL4 DRG1 DRG2 DST DSTN DTNB DTX3L DUT DYNC1LI2 DYSF ECE1 ECH1 ECHDC1 ECHS1 ECI2 ECM1 EDEM1 EDIL3 EEA1 EEF1A2 EHD1 EHD2 EHD4 EHHADH EIF2AK2 EIF2B2 EIF2S2 EIF3B EIF3J EIF3M EIF4A2 EIF4E EIF4G1 EIF4G2 EIF5B ELAVL1 ELMO2 EMC1 EMC3 EMC7 EMC8 EML4 ENAH ENO1 ENO2 ENPP4 ENSA EOGT EP400 EPB41L3 EPB41L5 EPDR1 EPHX1 EPRS1 EPS15 ERAP1 ERGIC2 ERLEC1 ERLIN1 ERMP1 ERO1A ESYT1 ETF1 ETFA ETFB ETHE1 EWSR1 EXOC4 EXOC5 EXOC7 EZHIP EZR FABP5 FADS2 FAF1 FAH FAHD1 FAM114A1 FAM120A FAM162A FAM169A FAM3C FAM50A FANCD2 FARSA FARSB FASTKD4 FBL FDPS FDXR FERMT2 FHIP2A FIS1 FKBP10 FKBP4 FKBP5 FKBP7 FKBP9 FLII FLNA FLNB FLNC FLOT1 FLOT2 FMR1 FN1 FNBP1L FNDC3A FNDC3B FOXK1 FSCN1 FSD1 FTO FTSJ3 FUBP1 FUBP3 FUCA2 FUT8 FXN FXR1 G3BP1 G3BP2 G6PD GAA GALE GALNS GALNT14 GALNT16 GALNT2 GALNT7 GAN GANAB GART GBA1 GBP2 GCA GCC2 GCFC2 GCLM GDAP1 GDAP2 GDF15 GDI1 GET3 GFM2 GFPT1 GFUS GGA3 GGCX GGH GHITM GIPC1 GLA GLB1 GLG1 GLO1 GLRX3 GLS GLTP GLUD1 GMPPA GMPS GNAI2 GNAI3 GNAS GNE GNG12 GNL1 GNL2 GNL3 GNPDA1 GNS GOLGA2 GOLGA3 GOLGA4 GOLGB1 GOLIM4 GOLM1 GOPC GOSR2 GOT1 GPC1 GPR39 GPRC5A GPT2 GPX1 GPX8 GRHPR GRIPAP1 GRPEL1 GSDME GSN GSPT1 GSR GSTK1 GSTO1 GSTP1 GSTT1 GTF2A2 GTF2I GTPBP1 GTPBP10 GTPBP4 GUSB GXYLT1 GYS1 H1-1 HACD3 HACL1 HACL2 HADH HADHA HADHB HAGH HAPLN1 HARS1 HAT1 HAX1 HBS1L HDGFL3 HDHD5 HEBP2 HECTD3 HEXA HEXB HEXIM1 HGH1 HK1 HK2 HLA-A HLA-B HLTF HMBS HMGA1 HMGB3 HMGCS1 HNRNPA3 HNRNPAB HNRNPDL HNRNPH1 HNRNPH2 HNRNPH3 HNRNPK HNRNPM HNRNPR HNRNPUL1 HP1BP3 HPRT1 HSD17B10 HSDL1 HSDL2 HSP90AA1 HSP90B1 HSPA12A HSPA13 HSPA14 HSPA4 HSPA5 HSPA8 HSPA9 HSPG2 HUS1 IARS1 IDH2 IDH3A IDH3B IDH3G IFT25 IGBP1 IGF2BP2 IKBIP ILF2 ILF3 ILK IMMT IMPDH1 INHBA INTS13 INTS14 INTS2 INTS6 IPO11 IPO5 IQGAP1 IRF2BP2 ISG15 ISG20 ISOC1 ITCH ITGA2 ITGA3 ITGA5 ITGA6 ITGAV ITGB1 ITPA IVD JMJD6 JPT1 JUP KARS1 KCTD12 KCTD14 KHSRP KIAA1217 KIAA2013 KIF21A KIF5B KIFAP3 KIFBP KLC1 KLC2 KNTC1 KPNA1 KPNA2 KPNB1 KRT18 KTN1 L1CAM L2HGDH LACTB LAMB3 LAMC1 LAMP1 LAMP2 LAMTOR1 LAMTOR4 LAMTOR5 LAP3 LARP1 LARP4 LARP7 LASP1 LCLAT1 LCP1 LETM1 LETMD1 LGALS3BP LGALSL LIG1 LIG3 LIMS1 LIPA LMAN1 LMAN2L LMNB2 LNPEP LONP1 LPCAT3 LPIN1 LPP LRP1 LRPAP1 LRRC1 LRRC40 LSG1 LSM14B LSS LTN1 LUZP1 LYPLA2 LZIC LZTFL1 M6PR MACROH2A2 MAD1L1 MAD2L1 MAGEA10 MAGEC1 MAGED1 MAGED2 MAGOHB MAN1A1 MAN2A1 MAN2B1 MANF MAP2K1 MAP2K2 MAPK1 MARCKSL1 MAT1A MAT2A MAT2B MATR3 MCAM MCCC1 MCCC2 MCFD2 MCM3 MCM4 MCM5 MCM6 MCM7 MCU MDC1 MDH2 ME2 MECR MED23 MELTF MEMO1 MESD MIA3 MICAL2 MLEC MMUT MORF4L1 MOV10 MOXD1 MPHOSPH10 MPI MPP7 MPRIP MPST MRC2 MRE11 MRGBP MRPL11 MRPL13 MRPL15 MRPL19 MRPL21 MRPL22 MRPL23 MRPL24 MRPL28 MRPL3 MRPL37 MRPL38 MRPL39 MRPL40 MRPL45 MRPL47 MRPL50 MRPL53 MRPL58 MRPL9 MRPS33 MSI2 MSN MT-CO1 MT-CO2 MTA2 MTA3 MTHFD1 MTHFD1L MTHFD2 MTMR12 MTOR MVP MYBBP1A MYEF2 MYH14 MYH9 MYL12B MYL6 MYL9 MYO1B MYO1C MYO1D MYO6 NAA10 NAA15 NADK2 NAE1 NAGK NAGLU NAMPT NANS NAP1L4 NAPA NAPG NARS1 NAT10 NAV2 NCAM1 NCAPG NCBP3 NCDN NCEH1 NCK2 NCLN NCSTN NDC1 NDN NDRG2 NDUFA13 NDUFA2 NDUFA9 NDUFAF2 NDUFAF7 NDUFB8 NDUFS1 NDUFS2 NDUFS4 NECTIN2 NFIC NFKB2 NFS1 NGDN NHERF1 NHLRC2 NHLRC3 NIBAN2 NIPSNAP3A NIT1 NIT2 NKRF NLE1 NMD3 NME3 NMNAT1 NNT NOL10 NONO NOP2 NOP53 NOP56 NOP58 NOSIP NPC1 NPC2 NPEPPS NPLOC4 NPM1 NQO1 NR2C2AP NRDC NSDHL NSF NSUN2 NSUN5 NT5C NT5C2 NT5DC2 NTM NTPCR NUCB1 NUCLEOLIN NUDC NUDT16L1 NUDT21 NUDT9 NUMA1 NUP133 NUP160 NUP210 OCLN OGA OLA1 OPA1 OSBP OSBPL10 OSBPL11 OSBPL3 OSBPL8 OSGEP OTUD6B OXCT1 OXSM OXSR1 P3H3 P4HA1 P4HA2 P4HB PACSIN2 PAFAH1B1 PAIP1 PAK2 PALLD PALM2AKAP2 PAM PANK4 PAPSS2 PARN PARP14 PARP9 PARVA PBXIP1 PCBD1 PCK2 PCLAF PCMT1 PCNA PCNP PDCD11 PDCD4 PDCD6 PDE12 PDHX PDIA3 PDIA4 PDIA5 PDLIM4 PDLIM5 PDP1 PDPR PDS5A PDXDC1 PDXP PEA15 PEBP1 PEF1 PELO PELP1 PEPD PES1 PEX11B PFDN2 PFKFB2 PFKM PFN2 PGAM5 PGD PGK1 PGM1 PGM2 PGM2L1 PGM3 PGP PHF3 PHF6 PHGDH PHLDB1 PI4KA PIK3R4 PIP4K2C PIR PISD PITRM1 PKM PKN2 PKP2 PLA2G15 PLAA PLAU PLBD2 PLCB3 PLCD1 PLCD3 PLD1 PLD3 PLEC PLEKHA1 PLEKHA5 PLEKHO2 PLIN2 PLOD2 PLOD3 PLPBP PLS1 PLS3 PLXDC2 PLXNA1 PLXNB2 PML PMM1 PNKP PNN PNO1 PNP PNPLA6 PNPT1 PODXL POFUT1 POLD3 POLR1A POLR1C POLR1F POLR1G POLR2A POLR2B POLR2E POLR3A POLR3D POLRMT POMP PON2 POP1 POR PPA1 PPA2 PPAT PPCS PPIA PPIB PPIC PPIE PPIH PPIL2 PPIL4 PPM1B PPME1 PPP1CB PPP1R10 PPP1R13L PPP3CA PPP4R1 PPP4R2 PPP4R3B PPP6R3 PPT1 PRCP PRDX2 PRDX4 PREPL PRKAB1 PRKAB2 PRKAR1A PRKAR2A PRKCD PRKRIP1 PRMT1 PRMT3 PROCR PRP4K PRPF19 PRPF3 PRPF38B PRPF4 PRPF6 PSAP PSAT1 PSIP1 PSMA4 PSMB10 PSMB7 PSMC2 PSMC4 PSMD11 PSMD12 PSMD5 PSMD8 PSME1 PSME3 PSME3IP1 PSME4 PSPC1 PSPH PTBP2 PTBP3 PTGES2 PTGFRN PTGIS PTGR1 PTK2 PTK7 PTPMT1 PTPN11 PTPRF PTRH2 PUM3 PURA PURB PUS7 PVR PXDN PYCR1 PYCR2 PYGB PYGL QKI QPCTL QRICH1 QSOX2 QTRT2 RAB10 RAB11B RAB13 RAB14 RAB18 RAB21 RAB23 RAB27A RAB2A RAB32 RAB34 RAB39B RAB6A RAB7A RAB8A RAB8B RABGGTB RAD23A RAD50 RAN RANBP6 RANGAP1 RAP2B RASA2 RBBP4 RBBP6 RBM12 RBM17 RBM27 RBM28 RBM3 RBM34 RBM6 RBP1 RCL1 RCN1 RCN3 REEP5 REXO2 RFC1 RFC2 RFC3 RFK RHOT2 RING1 RIOK2 RIOX2 RIPK1 RMDN1 RMP64 RNASEH2A RNASEH2B RNASET2 RNF40 ROBO1 ROCK2 ROR1 RPA2 RPAP3 RPF2 RPL10A RPL11 RPL13 RPL22 RPL24 RPL27 RPL28 RPL3 RPL32 RPL35A RPL6 RPL7 RPL7A RPLP2 RPN2 RPRD1B RPS6KA3 RPS6KB1 RPUSD2 RRAS RRAS2 RRM1 RRM2 RRM2B RRP12 RRP15 RRP1B RRP9 RSF1 RUFY3 RUVBL1 RUVBL2 RXRB S100A16 S100A2 S100A4 S100A6 SACM1L SAE1 SAR1A SART1 SBNO1 SCARB1 SCCPDH SCD SCFD1 SCPEP1 SCRN1 SCYL1 SDAD1 SDC4 SDHA SEC22B SEC23A SEC24A SEC24C SEC61A1 SEC61B SEC63 SEL1L SELENOF SEPHS1 SEPTIN11 SEPTIN3 SEPTIN5 SEPTIN7 SEPTIN8 SEPTIN9 SERPINB8 SERPINE1 SERPINH1 SETD7 SF3A1 SF3A2 SF3B2 SF3B3 SFN SFXN1 SH3BGRL SH3BGRL3 SH3BP1 SH3GLB2 SH3KBP1 SH3PXD2B SHC1 SHMT2 SIL1 SIN3A SIRT5 SKIC2 SKIC3 SLC12A7 SLC16A1 SLC1A4 SLC1A5 SLC25A11 SLC25A12 SLC25A13 SLC26A2 SLC27A1 SLC2A1 SLC30A1 SLC33A1 SLC35B2 SLC39A11 SLC3A2 SLC4A1AP SLC7A1 SLK SLX9 SMAP1 SMARCA1 SMARCA2 SMARCC2 SMARCE1 SMCHD1 SMNDC1 SMOC1 SMS SMYD5 SNCA SND1 SNRNP70 SNRPA SNRPF SNU13 SNX1 SNX17 SNX18 SNX27 SNX3 SNX4 SNX6 SNX8 SNX9 SOD2 SORBS1 SORT1 SPAG1 SPAG9 SPARC SPR SPRYD4 SPTAN1 SPTBN1 SPTLC1 SPTLC2 SQLE SRC SRI SRM SRP14 SRP19 SRP68 SRP72 SRPRA SRPRB SRSF5 SRXN1 SSB SSBP1 STAT1 STAT2 STAT3 STEAP3 STIP1 STK38 STK39 STMN1 STOM STRN STRN3 STT3A STT3B STUB1 STX3 STX7 STXBP1 STXBP2 SUCLG1 SUMO1 SUN1 SUN2 SUPT16H SUPT5H SVIL SYNCRIP SYNE1 SYNPO SYPL1 TACC2 TARDBP TARS1 TARS2 TAX1BP3 TBC1D15 TBC1D24 TBCA TBCB TBCC TBCD TBK1 TBL2 TCEA1 TCERG1 TCF20 TCF25 TCOF1 TCP1 TCP11L1 TELO2 TEX10 TFIP11 TFRC TGM2 TGOLN2 THEM6 THOP1 THY1 TIA1 TIAM1 TIMCC TIMM44 TIMM8A TIPRL TJP2 TK1 TKT TM9SF3 TM9SF4 TMBIM6 TMED3 TMED4 TMEM126A TMEM205 TMEM214 TMEM231 TMEM245 TMEM263 TMEM33 TMEM65 TMF1 TMLHE TMOD3 TMTC3 TMX2 TMX3 TNPO1 TNPO2 TNRC6B TOM1 TOMM70 TOP1 TOP2B TOR1AIP1 TP53I3 TPM1 TPMT TPP1 TRADD TRAP1 TRIM28 TRIM47 TRIO TRMT1 TRMT1L TRMT5 TRMT6 TRNT1 TSFM TSR1 TST TTC27 TTF2 TTLL12 TTYH3 TUBB3 TUBB4B TUBB6 TUFM TWF1 TXLNA TXN TXNDC17 TXNDC9 TXNRD1 TXNRD2 TYMS UBA2 UBA5 UBA7 UBAP2 UBE2C UBE2H UBE2K UBE4B UBFD1 UBLCP1 UBQLN1 UBQLN2 UBTF UBXN6 UBXN7 UCHL3 UCHL5 UEVLD UFD1 UFM1 UGDH UGGT1 UGP2 UHRF1 UNC45A URB1 URM1 UROD USO1 USP10 USP11 USP15 USP28 USP32 USP39 USP4 USP47 USP48 USP5 USP7 USP9X UTP11 UTP20 UTP4 VAC14 VAPB VARS1 VASP VAT1 VCL VCP VCPIP1 VIM VIRMA VPS13C VPS16 VPS18 VPS26A VPS33A VPS33B VPS35 VPS35L VPS37B VPS45 VPS4B VRK2 VTI1A VTI1B WAC WAPL WARS1 WDR11 WDR18 WDR3 WDR43 WDR44 WDR46 WDR6 WDR82 WFS1 WNK1 WRNIP1 WTAP XPNPEP3 XPO5 XPOT XRCC5 XRCC6 XRN1 XRN2 YAP1 YARS1 YBX1 YBX3 YIF1A YIPF6 YKT6 YWHAB YWHAE YWHAG YWHAZ ZC2HC1A ZC3H13 ZC3H14 ZC3H15 ZC3HAV1 ZCCHC8 ZMPSTE24 ZMYM3 ZMYND8 ZNF185 ZNF326 ZNF512 ZNF622 ZNRD2 ZW10 ZWILCH ZYX
